Paper: PMC12306451
Source: Rummagene, which extracts columns of genes from supplementary tables. Genes are given as human symbols even where the study used another organism, and not in the table's order.

Column: TID-23-108-s1.pdf-0-PTPRC
Genes (12): ADAM19, AFF1, CD46, CD55, CFI, COL4A3, COL8A1, NOA1, PLEKHM3, SPEF2, TMEM161B, ZBTB38

Column: TID-23-108-s1.pdf-3-Unnamed_1
Genes (17): ANKLE1, APOE, B3GLCT, C3, CETP, CIMIP1, CLUL1, CSK, DPF3, FUT6, LIPC, OCA2, PDGFB, RAD51B, RLBP1, SMAD3, TRPM1

Column: TID-23-108-s1.pdf-10-Locus_name
Genes (13): APOE, C3, CETP, CFH, CFI, CLUL1, COL10A1, FUT6, NOA1, OCA2, PTPRC, RLBP1, VEGFA

Column: TID-23-108-s1.pdf-15-C1QBP
Genes (27): C1R, C1RL, C1S, C2, C3, C4BPB, C5, C7, C9, CD46, CD55, CFB, CFD, CFH, CFHR2, CFHR4, CFHR5, CFI, CFP, CLU, CR1, CR2, FCN1, FCN2, MASP1, MBL2, SERPING1
